Paper: PMC8172296
Gene lists read by software from the paper's tables and supplementary files (Rummagene). Names were converted to human gene symbols, whatever the organism studied; row order is not kept.

Column: CMMM2021-5584684.nxml--Gene
Caption: are selected for 10 times, and two gene replicates are selected for 9 times. **Table 4**  Seven key genes selected by RAMRSGL on leukemia dataCDK1LRRC14MIFSrprDGUOKSRIHSPB1
Genes (6): MIF, LRRC14, SRI, HSPB1, CDK1, DGUOK
